Source: Rummagene, which extracts columns of genes from supplementary tables. Genes are given as human symbols even where the study used another organism, and not in the table's order.

Genes (250): ABAT ABHD8 ACTG1 AKR1A1 ALDH18A1 ALG9 ALKBH1 ANXA7 AOAH ARL13A ARL13B ARL14EPL ASNS ATP5F1E ATP5ME BEX4 BNIP2 BRPF3 CASP1 CASP8AP2 CBR1 CCDC149 CCT3 CDC23 CDH7 CEP43 CETN3 CHCHD7 CKS2 CLGN CMC2 CMYA5 CNIH4 COPS8 COX7A2 COX7C CRNKL1 CSRP2 CST6 CT83 CTSC CUX1 DAZAP2 DDOST DDX31 DEPDC1 DIP2C DNAJB5 DPPA3 DRC10 DSTN DUT DYNLL1 EHD4 EIF3CL EIF3L EIF4E2 ELF1 ELOC ELOVL6 ENTPD4 ENY2 EPB41L4A EPHA6 ERBB3 ERI3 ERICH2 ESRRG ETV1 EXOSC3 F3 FABP3 FABP5 FAM133B FDFT1 FEZ1 FKBP11 FKBP1A FLT1 FLVCR2 GATA2 GATA3 GCA GCN1 GEMIN2 GGCT GJB4 GMNC GNB5 GPATCH1 GPN1 GPS2 GTF2H5 HHEX ICA1 IDH3B IGSF3 IL23R KBTBD3 KCNK7 KDM5A KGD4 KIAA0825 KLHL13 KNSTRN LEAP2 LHX2 LSM8 LUC7L3 MAP2 MAP2K6 MAP4K1 MARVELD2 MDGA1 MED17 MGME1 MLN MMP25 MROH8 MRPL33 MT-ND3 MT4 MTHFD1 MTPN MYCL MYH2 MYPN NCOA2 NDUFA1 NDUFAF4 NDUFB1 NDUFB3 NDUFB4 NKAP NLGN4X NSF NUP58 OOSP2 OTUD6B PABPC4 PARP9 PCLAF PDCL PFKFB1 PHACTR3 PIBF1 PIERCE1 PIGP PIM2 PLCL2 PMP22 POGLUT2 POLN POLR2L PRDM4 PRMT5 PXMP2 RAB11A RAB27B RAB40B RAPSN RASGRP2 RASL11A RASSF8 RBFOX2 RBP4 RGS10 RGS2 RIOK3 RNF170 ROS1 RPA3 RPL21 RPL26 RPL30 RPL32 RPL35A RPL37 RPL37A RPL38 RPL39 RPL7A RPS15A RPS21 RPS26 RPS27A RPS29 RPS4X RSL24D1 SCARB2 SDSL SEC61B SF3B2 SFT2D1 SFXN1 SIRPA SKA2 SLC1A1 SLC25A17 SLC31A2 SLC35E3 SLC49A4 SMIM14 SMIM15 SND1 SNRPF SNRPG SOD2 SPATS1 SRFBP1 SSRP1 STK24 STK35 STT3A STX18 TAF10 TAF5 TBC1D22B TCEA1 TCF4 TDRD1 TFRC TKTL1 TMA7 TMBIM1 TMEM128 TMEM160 TOM1L1 TP53INP1 TRA2A TRIM64 TRIM77 TSACC TTC1 TXN UFSP2 ULK4 UQCC5 UQCRB VPS39 VSIG1 WDR13 WDR38 WTAP YWHAB ZC3HC1 ZFAND6 ZFP36L1 ZP4 ZSCAN26
Column: 12864_2024_10234_MOESM4_ESM.xls-Table_S9-Unnamed_1

Genes (735): AACS AASDHPPT AATF ABCA5 ABCD3 ABCF3 ABHD6 ACAD9 ACCSL ACOT8 ACTR8 ADAM22 ADAM23 ADORA2B AGBL5 AGFG1 AGK AK6 AKAP1 AKR1A1 ALAS1 ALDH1A1 ALDH1A2 ALG10 ALKBH2 ALOX15 ALPL AMT ANKRD31 ANKRD34B ANKRD40CL AP3B1 APTX ARAP3 ARF4 ARHGAP25 ARHGAP27 ARHGAP5 ARID4B ARMC1 ARMC7 ARPC2 ARPP19 ARRDC2 ASNS ASTN2 ATF7 ATG10 ATG4D ATP5PO ATP6V1C1 ATP8B4 ATXN7L3B AUNIP AURKA AURKC B4GALT3 BAIAP2 BASP1 BBIP1 BCLAF1 BEAN1 BICDL1 BICDL2 BIRC2 BLTP1 BMP6 BOC BRF2 BRWD1 BUD23 BZW1 CA12 CAB39 CACNB4 CAMK2G CAMKK2 CAND1 CAPZA2 CAT CAVIN3 CBLN4 CBS CBX3 CC2D2A CCDC102B CCDC137 CCDC141 CCDC158 CCDC183 CCDC186 CCDC32 CCDC42 CCDC82 CCDC90B CCDC91 CCK CCL25 CCNC CCNK CD320 CD46 CD58 CDC25B CDC42 CDC45 CDCA8 CDH2 CDK2AP1 CECR2 CENPM CENPS CEP120 CEP162 CEP295 CEP350 CEP63 CEP83 CERT1 CFAP20 CHAF1A CHD1L CHL1 CHORDC1 CHPT1 CHST10 CHST12 CIDEA CIT CKB CLGN CLP1 CNKSR1 COMMD10 COMMD3 COPS7A COX20 COX7C CPA1 CPB2 CRPPA CRYBG2 CSE1L CSNK1E CSTF2 CSTF3 CTNND1 CTSB CTSC CUL7 CWC22 CXXC1 CYP26A1 DAZL DBR1 DBX1 DCAF8 DCBLD1 DCUN1D1 DDAH1 DDB2 DDIT4 DDX18 DDX46 DDX59 DGAT2 DLGAP4 DMXL1 DMXL2 DNAJA2 DNAJB1 DNAJB4 DNAJB9 DNAJC1 DNAJC10 DNAJC15 DNAJC21 DNAJC30 DNTTIP2 DOC2A DOCK5 DOCK7 DOLK DUSP6 DYNLL2 DYRK1B EAF2 ECPAS EDEM2 EFCAB11 EHBP1L1 EHD1 EIF1AX EIF3A EIF3M EIF4E1B ELF3 EML5 ENDOG EP300 EPC1 EPC2 EPS8L1 ERH ERICH2 ESPN EXOC6 F3 FAM110A FAM117A FAM184A FAM76B FBXO42 FEN1 FGF16 FKBP3 FNBP1L FOS FOXA1 FOXJ3 FSTL3 FTL FXR1 FYB2 FZD6 GDPGP1 GFI1 GFOD2 GGCT GIGYF2 GINS4 GJA4 GJC1 GKAP1 GLIPR1 GLUL GNAL GNAS GNB4 GNG12 GNG4 GNL1 GOLGA4 GPANK1 GPAT3 GRB10 GREB1 GRIP2 GRSF1 GTF2F1 HADH HARBI1 HAUS4 HDAC7 HDDC3 HDGFL3 HEATR5B HECTD1 HERC5 HGSNAT HHEX HIF1A HIPK3 HJURP HNRNPDL HOOK2 HSF2 HSH2D HSP90AA1 HSP90AB1 HSPBP1 HUWE1 HYCC1 IBTK ID3 IFRD2 IGBP1 IGFBP2 IGFBP3 IGFBPL1 ILDR1 INO80E INPP1 INTS7 IPO7 IRAK1BP1 IRF1 IRF7 ISYNA1 ITCH ITFG2 ITM2B ITPR2 ITPRIPL1 KANSL3 KAT5 KAT7 KCNA5 KCNK2 KCNN3 KCTD5 KDM7A KIF14 KIF22 KIF3C KLC4 KLHDC10 KLHL32 KMT2E KPNA7 KTN1 LAMTOR3 LAMTOR5 LARS1 LCLAT1 LGMN LIPT1 LITAF LMNA LONP1 LPCAT4 LRCH1 LRIF1 LRP4 LRRD1 LRRIQ1 LSM6 LUZP2 LZIC MAD1L1 MAD2L1BP MAD2L2 MAEA MAMLD1 MANF MAP2 MAP3K3 MAPKAPK3 MARCKS MARK1 MBNL1 MCTS1 MEA1 MED19 MEF2A MFGE8 MFSD2A MGAT5B MICAL1 MIDEAS MIIP MIMS2 MIOS MKKS MLLT10 MLLT3 MMADHC MMP25 MND1 MNS1 MOSPD2 MOXD1 MPHOSPH10 MPIG6B MPZL1 MRFAP1L1 MRO MRPL4 MRPL49 MRPS33 MRPS9 MSANTD3 MST1R MSX1 MT-ATP6 MT-ATP8 MT-CO1 MT-CO2 MT-CYB MT-ND1 MT-ND2 MT-ND3 MT-ND4L MT-ND5 MTDH MTERF4 MTHFR MTMR3 MTPN MUL1 MYBPHL MYCL MYF5 MYO1D MYO3A MYOF N4BP2 NAA50 NAALAD2 NAGLU NCKIPSD NDUFA1 NDUFB1 NEFL NEIL2 NEK6 NEK8 NEK9 NFE2L3 NFKBIB NIN NIPBL NIPSNAP2 NKAPD1 NKTR NKX3-1 NLGN4X NLRP1 NLRP8 NOL12 NOTO NPAS3 NR4A1 NSF NT5C NTAN1 NUAK2 NUB1 NUCKS1 NUP133 NUP62 NUPR2 NVL OCM ODAD2 OFD1 OIP5 OSR2 OTUB2 OTX1 OVOL1 PADI3 PAF1 PAIP2 PAQR7 PARP16 PCF11 PCGF3 PCM1 PDCD10 PDE4B PDE4D PDLIM2 PEX13 PFN2 PGAP1 PGD PHC3 PHEX PIAS4 PIGM PITPNB PKDCC PKM PKMYT1 PLA2G15 PLEKHA6 PLEKHG7 PLGRKT PLK1 PLK3 PLXNC1 PNKP PNLDC1 POLM POLR2H POMGNT2 POMP PPCDC PPM1L PPP1R15A PRCC PRDM15 PRKACB PRR14 PRRC2C PRXL2A PSIP1 PSMA1 PSMG1 PTP4A2 PTPN1 QPCT RAB11FIP2 RAB30 RAB7B RAB9A RABEP1 RABGAP1 RABGAP1L RABL2B RAD50 RADX RAI1 RAN RAPGEFL1 RAPSN RARRES1 RASL11A RASSF7 RAVER2 RBM26 RBMS3 RBP4 RC3H2 RCAN3 RCN2 RELA REM2 REV3L REXO2 RFC1 RFC3 RGS16 RGS2 RGS3 RHBDF1 RIF1 RIMOC1 RIOK3 RMDN3 RMND5B RNF121 RNF130 RNF207 RNF34 RPAP2 RPL21 RPL39 RPL5 RPL7 RPL9 RPS27 RPS27A RPS3A RPS6KA3 RPUSD3 RRM2 RRP1B RRS1 RSF1 RSRC1 RTRAF RYBP SACK1D SAP30BP SBNO1 SCFD1 SCN1A SCOC SCYL2 SDSL SEC22B SEC23IP SECISBP2 SECISBP2L SEL1L SELENBP1 SELENOT SEM1 SEMA4A SENP2 SENP6 SEPTIN10 SEPTIN6 SEPTIN8 SERF1A SERHL2 SETD6 SFI1 SGMS2 SGTA SHC1 SHD SHOC2 SIRPA SLC16A13 SLC17A1 SLC17A3 SLC25A19 SLC35F1 SLC3A1 SLC44A2 SLC49A3 SLC7A3 SMAP2 SMC6 SMCHD1 SMG8 SMIM8 SMNDC1 SMURF2 SNAI1 SNAPC2 SNRPE SNRPG SNX11 SNX4 SNX6 SOSTDC1 SPAG6 SPATA7 SPATS2L SPDYA SPDYC SPG11 SPRING1 SPRYD3 SREK1 SRGAP1 SRP14 SRP72 SSUH2 STAP1 STAR STK16 STK35 STMN1 STX18 SYPL1 TAB3 TACC3 TAFA4 TAOK1 TATDN1 TBC1D10A TBC1D25 TBCC TCIRG1 TDRD1 TENT5B TENT5C TESK2 TEX264 TGFBR1 TGIF1 THOC2 THRAP3 TIGAR TIMM44 TLK1 TMED2 TMEM106A TMEM134 TMEM135 TMEM143 TMEM161A TMEM222 TMEM266 TMEM51 TMEM53 TMEM70 TMEM86A TPD52 TPD52L2 TPT1 TRAM1 TRIM64 TRIM65 TRIP12 TRIP13 TRMT6 TRNT1 TSC22D1 TSPAN14 TSPAN7 TTC23L TTC24 TTC3 TTC4 TTC5 TTC7B TUBA1C TUBB3 TUBB4B TUBG2 TYW2 TYW3 UBE3A UBXN4 ULK4 UNC13C UNC80 UNG USB1 USP12 USP16 USP37 USP8 UTP20 VANGL1 VMA21 VPS13A VPS41 VSNL1 WASF3 WDR13 WDR20 WDR35 WDR43 WDR91 WEE2 XKR8 XRCC3 XRN1 YAE1 YIPF6 YWHAZ ZAR1L ZBTB43 ZBTB48 ZBTB5 ZC3H15 ZCWPW2 ZFYVE1 ZMAT2 ZNF326 ZNF385B ZNF507 ZNF629 ZNF638 ZNF644 ZNF668 ZRANB3 ZSCAN16
Column: 12864_2024_10234_MOESM4_ESM.xls-Table_S10-Unnamed_1

Genes (819): AASDHPPT ABCE1 ABCF3 ABHD10 ABHD17A ABLIM1 ACAP2 ACAT1 ACBD7 ACCSL ACKR2 ACSL1 ACTL6A ADAMTS4 ADAT2 ADH5 ADK AFG3L2 AHI1 AIMP1 AKAP8L AKAP9 AKIRIN2 ALG8 ANP32B ANP32E AOAH AP1S2 AP2M1 AP3B1 AP3M1 AP5Z1 APBB1IP APLF APOO ARAP2 ARB2A AREL1 ARFGEF3 ARHGAP10 ARHGAP29 ARHGAP5 ARID4B ASAH1 ATG3 ATG4D ATG5 ATP11C ATP1B1 ATP1B4 ATP2B1 ATP5PD ATP6V1D ATXN3 AURKC AZIN1 BANP BAZ1A BBIP1 BCAS2 BCL10 BCLAF1 BCLAF3 BEAN1 BEX4 BNIP3L BOLL BRD2 BRIX1 BTF3L4 BZW1 C1QBP CA6 CABCOCO1 CACYBP CALM2 CAMK4 CAMLG CAMTA1 CAPRIN2 CAPZA2 CBX3 CBX5 CBX8 CCAR2 CCDC18 CCDC181 CCDC90B CCL1 CCNA2 CCNH CCNK CCT8 CD164 CD302 CD58 CDC27 CDC37L1 CDC42 CDH23 CDIP1 CDK1 CDK2AP1 CDYL2 CEBPZ CEBPZOS CECR2 CENPP CENPS CEP295 CEP44 CEP57L1 CEP63 CEP83 CEP89 CERKL CETN3 CFAP299 CFD CFL2 CHID1 CHL1 CHMP2B CHMP5 CHORDC1 CHP1 CHPT1 CHTF8 CHURC1 CIBAR1 CISD1 CLHC1 CLK4 CLN5 CLP1 CMC1 CMC4 CMTR1 CNBP COBLL1 COMMD10 COMMD3 COPB1 COQ3 COX20 COXFA4 CPEB1 CPM CPSF6 CREG1 CRKL CSE1L CSPP1 CSTF3 CT83 CTNNA2 CTNNAL1 CTSB CTSD CTU2 CUL4B CXADR CYB5A DAB2IP DCAF8 DCUN1D1 DCUN1D5 DDB1 DDX10 DDX20 DDX21 DDX4 DDX47 DEGS1 DENR DEPDC7 DGKD DGKZ DHCR24 DHFR DHX35 DHX36 DHX40 DIS3 DKC1 DMAC1 DMGDH DNAH17 DNAJA1 DNAJC14 DNAJC2 DNAJC7 DNTTIP2 DPH5 DPH6 DPY30 DSCC1 DSTN DTWD1 DYM DYNC2LI1 DYRK1A EAF2 EBPL EDEM2 EED EEF1G EFCAB10 EFCAB11 EIF1AX EIF1B EIF3A EIF3E EIF3M EIF5B ELL EMC2 EMILIN2 EPCAM EPHX1 EPSTI1 ERICH2 ERICH3 ERO1A ETF1 EXOC4 EXOC6 EXOC8 EXOSC3 EXOSC9 FAM133B FAM149B1 FAM163A FAM177A1 FAM184A FAM184B FAM221A FAM53B FAM76B FAR1 FASTKD1 FBXO9 FCGRT FGD6 FIP1L1 FKBP3 FNBP1L FNDC3A FNTA FPGT FRA10AC1 FRG1 FUCA2 FUNDC1 FXR1 GABPA GARIN2 GAS2L3 GATB GCSH GGCT GGPS1 GHDC GINM1 GIPC2 GKAP1 GLE1 GLIPR1 GLMN GLO1 GLRX3 GLRX5 GLUL GMNN GMPS GNAI3 GOLGA5 GOLT1B GOSR1 GPATCH1 GPATCH3 GPC4 GPR180 GPR3 GRSF1 GSPT1 GSPT2 GTF2A1L GTF2B GTF2E2 GTF2F1 GTF2H2 GTPBP10 GTPBP8 GYG1 H2AZ1 H3-3B HACD2 HACD4 HADH HAT1 HAUS2 HAUS6 HCFC2 HDAC11 HDAC2 HDGFL3 HEG1 HELQ HERC2 HEY2 HIBCH HIGD1C HMBOX1 HMGN1 HMGXB4 HNRNPDL HOPX HORMAD2 HPRT1 HSPA4 HUS1 IDH1 IDI1 IFT25 IFT38 IL13RA1 IL6ST IMPA1 IMPACT INA INHBA IQCB1 IREB2 ISCA2 ITFG1 KANSL3 KCTD5 KEAP1 KIAA0408 KIF11 KIF14 KIF22 KIF3A KIF5B KLHL7 KMT2C KNTC1 KPNA7 KTN1 LACTB2 LAMTOR3 LARP1 LARP7 LDHC LINGO2 LIPE LIPT1 LMNA LPCAT4 LPGAT1 LRIF1 LRR1 LRRC8B LRRD1 LRRIQ1 LSM8 LTV1 LYAR LYPD1 LYPLAL1 LYRM2 LYSET LZIC MAIP1 MAP1LC3B MAP4K5 MBOAT2 MCFD2 MCM8 MCTS1 MED24 MED4 MED6 MEI4 MEMO1 MEST METAP2 METTL9 MFF MGAT4A MICU2 MIER1 MINDY2 MIOS MIP MITD1 MIX23 MLLT11 MMADHC MMS22L MMUT MOB1B MOCS3 MORN2 MOSPD2 MPHOSPH6 MRE11 MRPL1 MRPL19 MRPL42 MRPL53 MRPS10 MRPS18C MRPS35 MSL3 MSX1 MT-ATP6 MT-ATP8 MT-CO2 MT-CYB MT-ND1 MT-ND2 MT-ND3 MTCH1 MTDH MTERF3 MTFR1 MTHFD2L MTRF1L MTX2 MUS81 MYBBP1A MYCL MYL12B MYO3A MYO6 MYOF N4BP2 N4BP2L2 NAA35 NAA50 NAE1 NARF NAXD NBEAL1 NBN NCBP2 NDC80 NDUFS4 NDUFV2 NETO2 NFRKB NFU1 NICN1 NIFK NISCH NLRC5 NLRP5 NMD3 NOL7 NOP2 NOP58 NPAS3 NPC1 NRXN1 NSA2 NSMCE2 NSMCE4A NSUN6 NT5C2 NUCLEOLIN NUDT11 NUDT19 NUDT21 NUF2 NUFIP1 NUP133 NUP37 NVL OLFM4 OOSP2 OPA1 ORC3 OSGIN2 OSTC OTUD6B OXCT1 PAIP2 PANK1 PANK3 PAPOLG PARG PAXBP1 PCBD1 PCDHGA8 PCGF3 PCGF5 PCMT1 PCNA PDCD10 PDCD5 PDF PDXP PEG10 PFDN4 PFN2 PGAM1 PGD PGRMC1 PHF6 PIAS1 PIBF1 PIGP PIP5K1C PKN2 PKP2 PLPP1 PLPPR1 PLXNC1 PNPT1 PNRC2 POLE2 POLE3 POLG2 POLI POLR2B POMP POR PPA1 PPAT PPEF1 PPEF2 PPIG PPM1L PPP2CA PPP2R2A PPP6C PRIMPOL PRKAA1 PRKCI PRKD3 PRKRA PRR14 PRXL2C PSIP1 PSMA1 PSMA3 PSMA4 PSMA6 PSMD12 PSMG1 PTGES3 PTGR2 PTPN14 PWP1 PWP2 QPCT RAB10 RAB11A RAB1A RAB40C RAD23B RAD50 RADIL RALGPS2 RAN RAP1A RAP1B RARS1 RASGEF1A RBBP6 RBBP8 RBM17 RBM33 RBM34 RBM38 RBPJ RCHY1 REL RFC3 RFC4 RFFL RIC1 RIMOC1 RIOK1 RIOK2 RIPK2 RNF13 RNF138 RO60 RORA RPF1 RPIA RPL21 RPL39 RPL7A RPL8 RPRD1A RPS3 RPS4X RPS6KB1 RRS1 RSL24D1 RTRAF RWDD1 RXYLT1 SALL4 SAMD4B SAMTOR SAXO1 SCARB2 SCCPDH SCFD1 SCG3 SCLT1 SCN4B SCOC SEC31A SEC61B SELENOT SENP6 SEPTIN7 SERHL2 SERINC1 SERP1 SESN1 SESTD1 SET SFI1 SFT2D1 SGTA SH3BP5 SH3GLB1 SKIC8 SKP1 SLC17A3 SLC25A38 SLC35B3 SLC35G2 SLC6A4 SLTM SMARCA5 SMC1B SMC3 SMC6 SMIM7 SMN2 SMS SNRNP48 SNRPB2 SNRPE SNRPG SNX2 SNX6 SOAT1 SOX30 SPCS2 SPDYA SRP14 SRP19 SRPK1 SRSF1 SRSF10 SSR2 SSR3 STAM2 STAP1 STK38L STMN1 STRIP1 STX16 STX17 STXBP6 SUB1 SUGT1 SULT1C4 SUMO1 SUPT20H SUV39H2 SYF2 SYNCRIP TAF5 TANC1 TARBP2 TATDN1 TBPL1 TDP1 TDRD3 TDRP TECPR1 TEFM TENT2 TENT5C TESK2 TEX12 TEX264 TFAM TGDS TGFBR1 TGIF1 THOC1 THUMPD1 TIMM8A TIMM9 TIPRL TJP1 TM2D3 TMA16 TMBIM4 TMED2 TMEFF1 TMEM106B TMEM109 TMEM126B TMEM165 TMEM184B TMEM223 TMEM259 TMEM70 TMEM87A TMF1 TMUB1 TOMM5 TOP1 TOPAZ1 TPD52L2 TPM1 TPX2 TRA2B TRAF2 TRAFD1 TRAM1 TRAPPC13 TRIAP1 TRIB1 TRIM59 TRIM9 TRMT10A TRMT10B TRMT1L TSC22D1 TTC5 TTK TXNDC9 TXNL1 U2AF2 UBA5 UBAP1 UBE2A UBE2D2 UBE2E1 UBE2E3 UBE2G1 UBE2H UBE2K UBE2N UBE2U UBLCP1 UBXN2A UBXN4 UCHL3 UFSP2 UGGT2 ULK1 UPF3B UQCRB URI1 USP1 USP15 USP16 USP3 USPL1 UST UTP18 UTP23 VANGL1 VBP1 VDAC3 VGLL4 VMA21 VPS35 VRK1 VRK2 VTA1 WAC WASHC3 WDR41 WDR43 WDSUB1 WEE1 WNK2 WWP1 YAE1 YIPF2 YIPF4 YWHAE YWHAG YWHAQ ZBTB25 ZBTB43 ZC3H15 ZCWPW2 ZFAND5 ZFAND6 ZFHX3 ZFP69 ZFYVE16 ZMYM1 ZMYM4 ZNF142 ZNF317 ZNF570 ZNF706 ZNF75D ZNF800 ZNG1A ZNRF2 ZUP1
Column: 12864_2024_10234_MOESM4_ESM.xls-Table_S12-Unnamed_1

Paper: PMC10998374 (part 2 of 2)
